Paper: PMC12354002
Gene lists read by software from the paper's tables and supplementary files (Rummagene). Names were converted to human gene symbols, whatever the organism studied; row order is not kept.

Column: v1.xml-Table_1-Gene
Genes (20): ACTA1 BAG3 CRYAB DES DNAJB4 DNAJB6 FHL1 FILIP1 FLNC HSPB8 KY LDB3 LMNA MYL2 MYOT PLEC PYROXD1 SMPX SVIL TTN
